Paper: PMC7191006
Source: Rummagene, which extracts columns of genes from supplementary tables. Genes are given as human symbols even where the study used another organism, and not in the table's order.

Column: fmolb-07-00053.nxml--Target
Caption: and protein kinase C alpha (PRKCA). The subtype-specific targets and drugs are shown in **Table 1**  Therapeutic drugs corresponding to target genes in signaling pathways and which immune subtypes are associatedATMBRAFCDK4CDK6EGFRERBB2FGFR1FGFR2NTRK1NTRK2NTRK3PRKCA
Genes (12): ATM, BRAF, CDK4, CDK6, EGFR, ERBB2, FGFR1, FGFR2, NTRK1, NTRK2, NTRK3, PRKCA

Column: Table_1.XLSX-Table_S1-Hugo_Symbol
Caption: al., 2018. Oncogenic genes in each pathway which show genetic alterations are shown in **Supplementary Table S1**  Gene set specification for oncogenic pathways used in the analysis  Click here for additional data file
Genes (343): ABL1, ABL2, ACVR1B, ACVR2A, ADAM10, ADAM17, AJUBA, AKT1, AKT1S1, AKT2, AKT3, ALK, AMER1, APC, APH1A, APH1B, ARAF, ARHGAP35, ARRDC1, ATM, AXIN1, AXIN2, BRAF, CBL, CBLB, CBLC, CCND1, CCND2, CCND3, CCNE1, CDK2, CDK4, CDK6, CDKN1A, CDKN1B, CDKN2A, CDKN2B, CDKN2C, CHD4, CHD8, CHEK2, CIRSR, CNTN1, CNTN6, CRB1, CRB2, CRB3, CREBBP, CSNK1D, CSNK1E, CTBP1, CTBP2, CTNNB1, CUL1, CUL3, DAB2IP, DCHS1, DCHS2, DEPDC5, DEPTOR, DKK1, DKK2, DKK3, DKK4, DLK1, DLL1, DLL3, DLL4, DNER, DTX1, DTX2, DTX3, DTX3L, DTX4, DVL1, DVL2, DVL3, E2F1, E2F3, EGFL7, EGFR, EIF4EBP1, EP300, ERBB2, ERBB3, ERBB4, ERF, ERRFI1, FAT1, FAT2, FAT3, FAT4, FBXW7, FGFR1, FGFR2, FGFR3, FGFR4, FHL1, FLT3, FNTA, FNTB, FRAT1, FRAT2, FZD1, FZD10, FZD2, FZD3, FZD4, FZD5, FZD6, FZD7, FZD8, FZD9, GRB2, GSK3B, HDAC1, HDAC2, HES1, HES2, HES3, HES4, HES5, HEY1, HEY2, HEYL, HIPK2, HMCN1, HRAS, ICMT, IGF1R, INPP4B, INSR, INSRR, IRS1, IRS2, ITCH, JAG1, JAG2, JAK2, JUN, KAT2B, KDM5A, KEAP1, KIT, KRAS, KSR1, KSR2, LATS1, LATS2, LEF1, LFNG, LGR4, LGR5, LIMD1, LLGL1, LLGL2, LRP5, LRP6, LZTR1, MAML1, MAML2, MAML3, MAP2K1, MAP2K2, MAP2K4, MAPK1, MAPK3, MAPKAP1, MAX, MDM2, MDM4, MET, MFAP2, MFAP5, MFNG, MGA, MLST8, MLX, MLXIP, MLXIPL, MNT, MOB1A, MOB1B, MRAS, MTOR, MXD1, MXD3, MXD4, MXI1, MYC, MYCL, MYCN, NCOR1, NCOR2, NCSTN, NDP, NF1, NF2, NFE2L2, NOTCH1, NOTCH2, NOTCH3, NOTCH4, NPRL2, NPRL3, NRARP, NRAS, NTRK1, NTRK2, NTRK3, NUMB, NUMBL, PAK1, PAK5, PDGFRA, PDGFRB, PDK1, PEA15, PEBP1, PIK3CA, PIK3CB, PIK3CD, PIK3R1, PIK3R2, PIK3R3, PIN1, PLCG1, PLCG2, PLXNB1, PORCN, PPP1CA, PPP2R1A, PSEN1, PSEN2, PSENEN, PTEN, PTPN11, PTPN14, RAC1, RAF1, RAPGEF1, RAPGEF2, RASA1, RASA2, RASA3, RASAL1, RASAL2, RASAL3, RASGRF1, RASGRF2, RASGRP1, RASGRP2, RASGRP3, RASGRP4, RB1, RBPJ, RBPJL, RBX1, RCE1, RET, RFNG, RHEB, RICTOR, RIT1, RNF43, ROS1, RPS6, RPS6KA3, RPS6KB1, RPTOR, RSPO1, SAP30, SAV1, SCRIB, SFRP1, SFRP2, SFRP4, SFRP5, SHC1, SHC2, SHC3, SHC4, SHOC2, SKP1, SMAD2, SMAD3, SMAD4, SNW1, SOS1, SOS2, SOST, SPEN, SPRED1, SPRED2, SPRED3, SRC, STAT5B, STK11, STK3, STK4, TAOK1, TAOK2, TAOK3, TCF7, TCF7L1, TCF7L2, TEAD1, TEAD2, TEAD3, TEAD4, TGFBR1, TGFBR2, THBS2, TLE1, TLE2, TLE3, TLE4, TP53, TSC1, TSC2, WIF1, WNT1, WNT10A, WNT10B, WNT11, WNT16, WNT2, WNT3A, WNT4, WNT5A, WNT5B, WNT6, WNT7A, WNT7B, WNT8A, WNT8B, WNT9A, WNT9B, WTIP, WWC1, WWTR1, YAP1, ZNRF3
